Paper: PMC10970437
Source: Rummagene, which extracts columns of genes from supplementary tables. Genes are given as human symbols even where the study used another organism, and not in the table's order.

Column: ijms-25-03302.nxml-Table_1-Genes
Genes (6): RBM47, GRB7, IL18, ELF3, C19orf33, NRN1

Column: ijms-25-03302.nxml-Table_1-AML
Genes (5): MT1E, YES1, MT1G, MT2A, MT1F
